Paper: PMC4660583
Source: Rummagene, which extracts columns of genes from supplementary tables. Genes are given as human symbols even where the study used another organism, and not in the table's order.

Column: bsr035e269.nxml--Unnamed_1
Caption: PCR was performed using 0.4 μl template and 300 nM individual primer pairs (see **Table 1**)  Differentially expressed genes in TXNRD1_v1 and TXNRD_v2 overexpressing cellsDifferential expression of genes associated with differentiation, adhesion, migration and/or tumorigenesis in HEK cells overexpressing TXNRD1_v1 and TXNRD1_v2 compared with HEK-control cells transfected with empty plasmid. In addition, the Se-proteins GPx3 and SELT are included. Real-time qPCR analysis of gene expression is indicated. *Values represent fold changes based on microarray analyses with detection P values < 0.0001. No change in gene expression in the microarray data is represented by NC. The data were confirmed using quantitative PCR analysis (real-time qPCR) and the Ct values were compared following normalization to 18S rRNA. Mean ratio of expression and S.E.M. was calculated using ∆∆Ct differencesSymbolCDH11LGALS8CLDN7JAKMIP2SFNFGF13SOX9FN1ZNF22PRKXSOX3ESRRGGPx3SELT
Genes (13): CDH11 CLDN7 ESRRG FGF13 FN1 JAKMIP2 LGALS8 PRKX SELENOT SFN SOX3 SOX9 ZNF22
